Paper: PMC11381849
Source: Rummagene, which extracts columns of genes from supplementary tables. Genes are given as human symbols even where the study used another organism, and not in the table's order.

Column: mmc1.pdf-1-AIF1
Genes (28): ATM ATR BAX BCL2 CCL2 CCL5 CD44 CD68 CD9 CDH1 CDKN1A CDKN2A CHEK1 CHI3L1 COL1A1 COL1A2 CXCL12 CXCR4 DAB2 ERBB3 FCGR3A FOXP3 FUT4 GFAP ID1 IDO1 IL6 KCNF1

Column: mmc4.xlsx-Org-NoTreat-Unnamed_0; mmc5.xlsx-Org-Treat-Unnamed_0; mmc6.xlsx-Tissue-Unnamed_0
Genes (41): ACSBG1 AIF1 ATM ATR CCL2 CD44 CD68 CD9 CDH1 CDKN1A CDKN2A CHEK1 CHI3L1 COL1A1 COL1A2 CXCL12 CXCR4 DAB2 ERBB3 FCGR3A FOXP3 FUT4 ID1 IDO1 IL6 KCNF1 MDM2 NCAM1 OLIG2 P2RX7 PIK3CA POU5F1B PROM1 S100A4 SNAI1 SOX10 SOX2 STAT3 STMN4 TGFB1 THBS1
